Paper: PMC2875168
Source: Rummagene, which extracts columns of genes from supplementary tables. Genes are given as human symbols even where the study used another organism, and not in the table's order.

Column: v1.xml-Table_1-Kinase
Genes (7): CDK1 CDK2 CDK4 CDK5 CDK6 CDK7 CDK9
